Gene lists read by software from the paper's tables and supplementary files (Rummagene). Names were converted to human gene symbols, whatever the organism studied; row order is not kept.

Genes (1399): AAGAB AAK1 ABCA1 ABCC1 ABCC3 ABCC4 ABI1 ABI2 ABI3BP ABL1 ABL2 ABLIM3 ABTB2 ACACA ACAP2 ACER3 ACSL4 ACVR1 ACVR2A ACYP2 ADAM10 ADAMTS12 ADAMTS2 ADAMTS6 ADAMTS9 ADARB1 ADCY9 ADD3 ADGRG6 ADGRL2 ADGRL3 ADIPOR2 ADK ADNP ADORA2B AEBP2 AFAP1 AFF1 AFF4 AFG2A AGAP1 AGO3 AGTPBP1 AHCYL2 AHI1 AHRR AKAP10 AKAP13 AKAP9 AKT3 ALCAM ALMS1 ALPK2 ALS2 AMBRA1 AMMECR1 AMOTL1 ANGPT1 ANK3 ANKFY1 ANKHD1 ANKIB1 ANKRD12 ANKRD13C ANKRD17 ANKRD28 ANKS1A ANO10 ANO4 ANO6 ANTXR1 ANTXR2 AOPEP AP1G1 AP3B1 AP3S2 APBB2 APC APP APPBP2 APPL2 AQR ARB2A AREL1 ARFGEF1 ARFGEF2 ARHGAP10 ARHGAP11B ARHGAP12 ARHGAP17 ARHGAP21 ARHGAP22 ARHGAP24 ARHGAP29 ARHGAP31 ARHGAP35 ARHGAP42 ARHGAP5 ARHGEF10 ARHGEF11 ARHGEF12 ARHGEF18 ARHGEF26 ARHGEF28 ARHGEF3 ARHGEF7 ARID1B ARID2 ARID4B ARIH1 ARL15 ARMC8 ARMC9 ARMH3 ARSJ ASAP1 ASAP2 ASB3 ASCC3 ASH1L ASXL2 ATAD1 ATAD2B ATE1 ATF7 ATF7IP ATG7 ATM ATP10D ATP11A ATP11B ATP11C ATP13A3 ATP2B4 ATP2C1 ATP8B1 ATP9B ATR ATRN ATXN1 ATXN2 ATXN7 ATXN7L1 AVL9 B3GALNT2 B4GALT5 BABAM2 BACH1 BAZ2B BBS9 BCAR3 BCAS3 BCKDHB BCL2L1 BDNF BICC1 BICD1 BIN3 BIRC6 BLTP1 BLTP3B BMERB1 BMP2K BMPER BMPR1A BMPR2 BNC2 BRAF BRD10 BRIP1 BRWD1 BTAF1 BTBD10 BTBD7 BTBD9 BTD BTRC C1orf21 C2CD3 CAB39 CABIN1 CACNA1C CACNA2D1 CACNG8 CADPS2 CAMK2D CAMKMT CAMSAP2 CARMIL1 CASK CBFA2T2 CBFB CBL CBLB CBR4 CCBE1 CCDC102B CCDC138 CCDC14 CCDC18 CCDC57 CCDC88A CCDC91 CCNL1 CCNL2 CCNY CCSER2 CDC14B CDC42BPA CDC42SE2 CDH13 CDH2 CDH20 CDH4 CDH6 CDIN1 CDK13 CDK14 CDK17 CDK6 CDK8 CDKAL1 CDR2 CDYL CELF1 CEMIP2 CENPP CEP112 CEP128 CEP170 CEP192 CEP350 CEP83 CEP85L CERS5 CERS6 CERT1 CFH CHD2 CHD6 CHD9 CHFR CHIC2 CHM CHRM2 CHST11 CHSY1 CIT CLASP1 CLASP2 CLEC16A CLIP1 CLIP2 CLMP CLOCK CLTCL1 CMIP CMKLR2 CNOT4 CNST CNTLN CNTN3 COG5 COG6 COL12A1 COL13A1 COL4A1 COL4A2 COL4A5 COL5A1 COL5A2 COL6A3 COL8A1 COMMD10 COP1 CPEB4 CPED1 CPLANE1 CPNE8 CRADD CREBBP CRIM1 CRISPLD2 CRTC3 CSGALNACT1 CSNK1G1 CSPP1 CSTPP1 CTIF CTNND1 CTTNBP2NL CUEDC1 CUL5 CUX1 CYRIB CYTH3 DCAF10 DCAF5 DCAF6 DCBLD2 DCLK2 DCP1A DCTN4 DCUN1D4 DDAH1 DDHD1 DDR2 DENND1A DENND2B DENND4A DENND4C DENND5A DENND5B DEPTOR DGKH DGKI DHRSX DHX57 DIAPH2 DIAPH3 DIDO1 DIP2A DIP2B DIP2C DIS3L2 DLC1 DLG1 DMD DNAAF9 DNAJB14 DNAJC5 DNER DNM2 DNMBP DOCK1 DOCK10 DOCK4 DOCK5 DOCK7 DPH6 DPP8 DPY19L3 DPYD DST DYM DYNC2H1 DYRK1A E2F3 E2F7 ECPAS EDIL3 EEFSEC EGFR EHBP1 EHMT1 EIF4G3 ELF1 ELF2 ELL2 ELOVL6 ELP4 EML4 ENAH ENOSF1 ENOX2 ENTPD7 EP300 EP400 EPB41L2 EPB41L5 EPC1 EPC2 EPG5 EPN2 EPS15 EPS15L1 EPS8 ERBIN ERC1 ERCC6L2 ERCC8 ESYT2 ETNK1 ETV6 EVA1C EVC EVI5 EXOC2 EXOC4 EXOC6B EXT1 EYA3 FAF1 FAM120B FAM13A FAM13B FAM168A FAM171A1 FAM193A FAM222B FANCA FANCC FAP FAR1 FARP1 FARP2 FARS2 FAT1 FAT4 FBN1 FBN2 FBXL17 FBXL2 FBXL7 FBXO11 FBXO28 FBXO42 FBXW11 FBXW7 FBXW8 FCHSD2 FER FGD4 FIGN FILIP1L FLI1 FLNB FMNL2 FNBP1 FNBP4 FNDC3A FNDC3B FNIP1 FNIP2 FOCAD FOXJ3 FOXK1 FOXK2 FOXN2 FOXN3 FOXO1 FOXO3 FOXP1 FRMD3 FRMD4A FRMD6 FRMPD4 FRS2 FRYL FSD1L FTO FUT8 FYN FZD6 GABPB1 GAK GALK2 GALNT10 GALNT11 GALNT2 GAPVD1 GAREM1 GATA4 GATAD2A GATAD2B GBE1 GBF1 GLG1 GLI2 GLI3 GLIS1 GLIS3 GLMN GLS GMDS GNA12 GNAQ GOLM2 GON4L GPATCH2 GPATCH2L GPATCH8 GPBP1 GPBP1L1 GPC6 GPCPD1 GPHN GPR107 GPR135 GPR176 GRB10 GRK5 GSE1 GSK3B GSTCD GTF2IRD1 HDAC4 HDAC7 HDAC8 HEATR5A HECTD4 HEG1 HELZ HERC1 HERC2 HERC4 HGSNAT HIBADH HIBCH HIP1 HIPK2 HIPK3 HIVEP1 HIVEP2 HIVEP3 HLCS HMBOX1 HMGA2 HRH1 HS2ST1 HS3ST3A1 HSPG2 HTR7 HTT HYCC1 HYCC2 IDE IGF1R IGF2BP2 IGF2BP3 IGF2R IGFBP5 IL1R1 IL4R ILRUN IMMP2L INO80 INO80D INSYN2B INTS6 INVS IP6K1 IQCB1 IQCJ-SCHIP1 IRAK3 IREB2 ITCH ITFG1 ITGA1 ITGA3 ITGAV ITGBL1 ITPR2 ITSN1 JAK2 JARID2 JAZF1 JMJD1C KANSL1 KAT6A KAT6B KATNAL1 KCND2 KCNQ5 KCTD16 KDM2A KDM4B KDM4C KDM6A KHDC4 KIAA0232 KIAA0319L KIAA1328 KIDINS220 KIF13A KIF18B KIF1B KIF26B KIRREL1 KLC1 KLF12 KLF7 KLHDC10 KLHL20 KLHL29 KLHL5 KMT2C KMT2E KPNA1 KRIT1 LAMA2 LAMA4 LAMB1 LAMC1 LARGE1 LARP1B LARP4 LARP4B LARS2 LATS1 LATS2 LCLAT1 LCOR LCORL LDLR LDLRAD3 LENG8 LHFPL2 LHFPL6 LIFR LIN52 LIN7A LMBR1 LMO7 LONP2 LPAR1 LPGAT1 LPP LRBA LRCH1 LRCH3 LRP1 LRP6 LRRC8D LRRK1 LTBP1 MACF1 MAD1L1 MAGI1 MAGI2 MAGI3 MALT1 MAML2 MAN2A1 MAP2K1 MAP2K4 MAP2K5 MAP3K14 MAP3K2 MAP3K5 MAP4 MAP4K3 MAP4K5 MAPK14 MAPK8 MAPK8IP3 MAPKAP1 MARCHF3 MARCHF6 MARCHF7 MARK3 MARK4 MAST2 MB21D2 MBD5 MBNL1 MBNL2 MBOAT2 MCC MCPH1 MCU MDM2 MDM4 MDN1 ME1 MECP2 MED13 MED13L MED15 MED27 MEF2A MEIS1 MEIS2 METTL15 METTL16 MGA MGAT5 MIB1 MICAL2 MICAL3 MICU1 MICU3 MIGA1 MIPOL1 MKLN1 MLLT10 MLLT3 MLXIP MME MMS22L MNAT1 MOB1B MOK MON2 MOSMO MPDZ MPHOSPH9 MPP3 MRC2 MRTFA MRTFB MSANTD2 MSH3 MSI2 MSRB3 MT-ATP6 MT-ATP8 MT-CO1 MT-CO2 MT-CO3 MT-CYB MT-ND1 MT-ND2 MT-ND3 MT-ND4 MT-ND4L MT-ND5 MT-ND6 MTA3 MTAP MTCL1 MTCL2 MTF2 MTHFD1L MTOR MTR MYCBP2 MYLK MYO10 MYO1B MYO1D MYO1E MYO5A MYO6 MYO9A MYO9B MYOF MYSM1 N4BP2L2 NAA25 NAA35 NAALADL2 NABP1 NALCN NALF1 NAV1 NAV2 NAV3 NBAS NBEAL1 NCEH1 NCK1 NCKAP5 NCOA1 NCOA2 NCOA3 NCOA6 NCOR1 NDEL1 NEDD4 NEGR1 NEK1 NEK7 NF1 NFAT5 NFATC3 NFIA NFIB NFKB1 NFX1 NHSL1 NIPBL NKTR NLK NME7 NOL10 NOTCH2 NPC1 NPEPPS NPLOC4 NR1H4 NRCAM NRF1 NRIP1 NRP1 NRXN3 NSD1 NSD2 NSMAF NSMCE2 NT5C2 NUBPL NUMB NUP153 NUP160 NUP214 NUP98 NVL NXN ODF2L ODR4 OGA OGT OPA1 OPHN1 ORC2 OSBPL3 OSBPL5 OSBPL6 OSMR OTUD7B OXR1 P3H2 PACS1 PACSIN2 PALLD PALM2AKAP2 PALS1 PAM PAN3 PAPPA PAPSS2 PARD3 PARD3B PARN PARP4 PARVA PAXBP1 PBX1 PBX3 PCBP3 PCCA PCDH7 PCDH9 PCED1B PCNX1 PCNX2 PCNX4 PCSK7 PDE10A PDE1A PDE3A PDE4B PDE4D PDE5A PDE7B PDE8A PDGFC PDGFRA PDIA5 PDLIM5 PDS5A PDS5B PDSS2 PDXDC1 PEAK1 PEX14 PHACTR4 PHC3 PHF20 PHF21A PHKB PHLDB2 PHLPP1 PHTF2 PHYKPL PI4KA PIAS1 PIBF1 PICALM PID1 PIEZO1 PIEZO2 PIGL PIK3C2A PIK3C3 PIK3CB PIP4K2A PIP5K1A PISD PKD2 PKN2 PKP4 PLA2G4A PLAGL1 PLEKHA2 PLEKHA5 PLOD2 PLPP1 PLSCR4 PLXDC2 PLXNA2 PMM2 POGZ POLA1 POLK POLQ POLR1A POLR2J3 POLR3B POU2F1 PPARD PPARG PPME1 PPP1R12B PPP2R3A PPP3CA PPP3CB PPP3CC PPP3R1 PPP6R2 PPP6R3 PRDM2 PREP PRH1 PRICKLE2 PRIM2 PRKACB PRKCA PRKCE PRKCI PRKD1 PRKG1 PRORP PRR14L PRR16 PRRC2B PRRG1 PRUNE2 PSD3 PSEN1 PSME4 PSPC1 PTBP2 PTEN PTK2 PTPN12 PTPN14 PTPN4 PTPN9 PTPRA PTPRE PTPRG PTPRJ PTPRK PTPRM PUDP PUM1 PUM2 QRICH1 QTMAN R3HCC1L R3HDM1 R3HDM2 RAB11FIP3 RAB28 RAB3GAP1 RAB3GAP2 RAB6A RAB8B RABGAP1 RABGAP1L RABGEF1 RAD51B RAD54L2 RAF1 RAI1 RAI14 RALGAPA1 RALGAPB RALGPS2 RANBP17 RANBP9 RAP1GDS1 RAPGEF1 RAPGEF2 RAPGEF6 RAPH1 RARB RASA1 RASA2 RASA3 RASAL2 RASSF8 RB1 RBFOX2 RBM26 RBM33 RBM5 RBM6 RBMS1 RBMS2 RBMS3 RBPMS RC3H1 RC3H2 RCOR1 RELCH REPS1 RERE REV3L RFTN1 RFX7 RFX8 RGL1 RHBDD1 RIC1 RICTOR RIN2 RIN3 RLF RNF111 RNF121 RNF169 RNF216 RNF217 RNF24 RNF38 RNGTT ROBO1 ROR1 ROR2 RPAP2 RPRD1A RPRD2 RPS6KA2 RPS6KC1 RPTOR RRAS2 RREB1 RSF1 RSRP1 RTTN RUFY3 RUNX1 RUNX2 RUSC2 SAMD4A SASH1 SATB2 SBF2 SCAF4 SCAF8 SCAPER SCFD1 SCFD2 SCLT1 SCMH1 SCN9A SDCCAG8 SDK1 SEC22A SEC24A SEC24B SEC24D SECISBP2L SEL1L3 SEMA3C SEMA5A SENP5 SENP6 SEPTIN9 SETD2 SETD5 SETX SFXN5 SGIP1 SGMS1 SH3D19 SH3RF1 SH3RF3 SHC3 SHLD2 SHPRH SIK2 SIK3 SIL1 SIMC1 SIPA1L1 SIPA1L3 SKI SLC10A7 SLC20A2 SLC22A15 SLC24A3 SLC25A12 SLC25A43 SLC2A13 SLC30A7 SLC35D4 SLC38A6 SLC39A11 SLC4A7 SLC7A11 SLC7A2 SLC7A6 SLCO3A1 SLF2 SLIT2 SLMAP SMAD2 SMAD3 SMAD4 SMAD6 SMC5 SMG1 SMG6 SMG7 SMURF1 SMURF2 SMYD3 SND1 SNX13 SNX14 SNX24 SNX25 SNX29 SOS1 SOS2 SOX5 SP3 SPACA6 SPATS2 SPECC1L SPG11 SPG7 SPIDR SPIN1 SPIRE1 SPOCK1 SPPL3 SPRED1 SPRED2 SPTLC2 SRBD1 SREBF2 SRGAP1 SRGAP2 SRPK2 SRPX2 SS18 SSBP2 SSBP3 SSH1 SSH2 ST3GAL1 ST3GAL3 STAG1 STARD13 STAT3 STAU2 STK10 STK3 STK39 STRN STRN3 STX16 STX8 STXBP5 STXBP6 SUCLG2 SUGCT SUGP2 SUMF1 SUPT3H SUSD6 SVEP1 SVIL SYNE1 SYNJ2 TAB2 TAF1 TAF2 TAF3 TANC1 TANC2 TANGO6 TANK TAOK1 TAOK3 TASOR2 TASP1 TBC1D19 TBC1D2 TBC1D22A TBC1D23 TBC1D4 TBC1D5 TBCD TBCK TBK1 TBL1X TBL1XR1 TCF12 TCF4 TCF7L2 TDRD3 TEAD1 TECPR2 TENT2 TENT4A TET2 TFCP2 TFDP2 TGFB2 TGFBR2 THADA THBS2 THSD4 TLK1 TLK2 TMCC1 TMEM117 TMEM120B TMEM131 TMEM135 TMEM156 TMEM164 TMEM245 TMEM41B TMEM44 TMTC1 TNFRSF10B TNIK TNKS TNPO2 TNRC18 TNRC6A TNRC6B TNS1 TNS3 TOM1L2 TOX2 TPST1 TRA2A TRAF3 TRAK1 TRAPPC10 TRAPPC8 TRAPPC9 TRERF1 TRIM33 TRIM37 TRIM38 TRIO TRIP12 TRMT11 TRPC1 TRPC4 TRPC4AP TRPM7 TRPS1 TRRAP TSC22D1 TSC22D2 TSPAN5 TSPAN9 TTC17 TTC19 TTC27 TTC28 TTC7A TTLL5 TULP4 TUT4 TVP23C TYW1 UBA6 UBAC2 UBAP1 UBAP2 UBASH3B UBE2E1 UBE2E2 UBE2G1 UBE2H UBE2O UBE2W UBE3C UBE4B UBP1 UBR1 UBR2 UBR3 UBR4 UBR5 UGCG UGGT1 UGGT2 UHRF2 UIMC1 ULK4 UNC5C UQCC1 URB1 USP15 USP24 USP25 USP3 USP32 USP33 USP34 USP47 USP53 USP9X USPL1 UTRN UVRAG VAV2 VCAM1 VCL VEGFC VEPH1 VEZT VGLL3 VGLL4 VMP1 VPS13A VPS13B VPS13C VPS13D VPS35L VPS45 VPS53 VPS54 VPS8 VTI1A VWA8 WDFY1 WDFY2 WDFY3 WDPCP WDR20 WDR26 WDR37 WDR44 WDR7 WDR70 WIPF1 WLS WNK1 WNT5B WRN WSB1 WWC2 WWOX WWP2 WWTR1 XKR6 XPO4 XPR1 XRCC4 XRN1 YAF2 YAP1 YEATS2 YTHDC2 YTHDF3 ZBTB16 ZBTB20 ZBTB35 ZC3H12C ZC3H7B ZCCHC7 ZDHHC20 ZEB1 ZEB2 ZFAND3 ZFC3H1 ZFHX3 ZFPM2 ZFX ZFYVE9 ZHX3 ZMIZ1 ZMYM2 ZMYM4 ZMYND8 ZNF148 ZNF236 ZNF280D ZNF292 ZNF37A ZNF407 ZNF462 ZNF532 ZNF609 ZNF618 ZNF638 ZNF644 ZNF652 ZNF721 ZNF804A ZNF83 ZNF91 ZRANB3 ZSWIM6 ZYG11B ZZEF1
Column: 41598_2025_19453_MOESM5_ESM.xlsx-Genes_used_in_Pathway_Analysis-Genes_in_Cluster_4

Paper: PMC12514230 (part 4 of 4)
